Paper: PMC5517520 (part 54 of 64)
Source: Rummagene, which extracts columns of genes from supplementary tables. Genes are given as human symbols even where the study used another organism, and not in the table's order.

Column: 41598_2017_5960_MOESM3_ESM.xlsx-Supplementary_Table_3-Unnamed_138
Caption: kinase substrates from PhosphoSitePlus6, we generated high, medium and low stringency consensus motifs for **3**  Supplementary Table 3
Genes (439): SMG9, AKAP12, RREB1, CGB2, APBA1, GAS2, EMSY, SH3PXD2A, TOB1, UBE2E2, SACK1H, CD5, UGT2B10, PRR36, PHF14, PLEKHM1, STIL, RERE, SF3B2, USP36, GLIS2, SCAF1, COP1, PKD1L2, UNKL, ALX4, CBLC, TNFRSF21, LRIG3, BRWD3, RAI1, HPS3, LAMB2, KXD1, MAP10, MAP3K6, ADAMTS14, NAT9, KRTAP4-16, PRRT3, PARD3B, LIMA1, ZNF800, BDNF, ZP1, TEX2, HASPIN, TBC1D9B, MUC16, SLC23A1, MICALL1, TCAF2, TMEM209, INSYN2B, USP31, KLHL32, SDK1, GSE1, RAB11FIP1, PROSER1, INSM2, BNIP5, FYCO1, SUPT3H, IL21R, OR1M1, SPEG, SYTL2, APAF1, UROC1, CDSN, PTPN23, ELK1, HEY2, POU2F1, CCDC91, IDS, TOR1AIP2, KRT12, B3GALNT2, CCDC88C, TANC1, CEP131, MAST1, MTF1, ADGRG4, TMEM132A, CHTF8, PRRT4, SP5, YAE1, EVI5, NEK10, CRTC1, MUC12, ENTREP2, CNNM1, SMARCA2, EIF4G1, VCF1, MTCH1, FPGT-TNNI3K, TAF6, GLI3, CIROZ, BAIAP2L2, EPS8L1, PTPDC1, SMPD4, ZNF703, TEX15, CR1, CITED2, PDE4A, KIAA1755, ARID1A, UBE2O, TRRAP, TSSC4, CALHM3, VASH2, VWC2, KLHL17, MYO16, CTTNBP2NL, MAST3, DMRT1, ZNF106, NOD2, HS6ST1, CGB3, GOLGA7B, USP10, CGB7, ECI2, MUC2, CCNT2, GAB4, SYCP2, ITFG2, VDR, CLASRP, MUC17, PCNX2, SPEN, GAREM2, TNNI3K, FAM13C, CACNG7, CHRNE, XKR5, NUB1, GATAD2A, SDCCAG8, TCOF1, DGKQ, ANKS6, GMIP, NAV2, DISP2, SIPA1L3, ZC3H13, NR3C2, GPR162, RUSC2, MUC3A, HSFY1, TBCCD1, CENPF, LARS1, ITCH, INO80, ZMIZ1, ATXN1L, RHBDD3, ARHGEF18, CROCC, NOL6, ZNF526, PPP1R13B, ATXN2, CHD1, CKAP5, ZNF581, MYRF, AP3B1, SMG5, CRYBB3, SH3TC1, SPATC1, ZFAND6, PODXL, CPEB1, RAVER1, CMYA5, FAM186A, RTL9, ARID2, CDHR3, SPATA6, BRSK2, SCNM1, ZNF469, SREBF1, NLGN3, STIM1, CAMTA1, DLC1, CD6, MADCAM1, CCKBR, HEY1, HEXIM2, FHIP1B, MAST2, AGAP2, PPP1R12C, ANK2, NPDC1, CRTC2, DNAH6, ZBED4, CUL4B, GPRIN3, CC2D1A, ZSWIM5, TMEM245, CDK12, CSDC2, PRRX1, NUFIP1, PER1, DNAH1, PPP1R14C, PPFIA2, HCFC1, DHRS7, SUPT20H, TSEN34, ACAN, USHBP1, SETD2, TMEM201, TMPO, KANK2, PCLO, CCDC117, C4A, STRN3, NPAS4, GSDMA, FGD5, DMKN, OXER1, PLCB3, CNOT3, CCNL2, EPS8, LONRF3, CCDC102A, CFAP74, PLA2G2C, PKN2, PLEKHG3, LRBA, RASGRP4, BLTP3B, EXD3, BPIFA1, CASR, CADPS2, SSTR1, KDM5B, SCN5A, MAML1, SHANK1, NCAN, PPP1R15A, RLBP1, ENPP7, TMEM255B, NCOA6, ZIC5, LRRFIP2, HIVEP2, TBXAS1, PSD4, URGCP, LRRIQ1, LRRC61, VEZT, PLEKHA7, MRPL1, MDC1, ZCCHC8, NPAT, SCN1A, SLC14A2, SASH1, NBEA, BRSK1, FASN, SRCAP, KANSL1, SACK1B, NR1D1, BSN, SH3BP4, BRWD1, KCNV1, MLIP, CLEC11A, SELENOV, GALK1, ZZEF1, SRCIN1, ZFP36L2, ZDHHC9, BCL9L, HLA-DOA, RSPH4A, FCRLA, CCDC142, PRDM2, MORC4, FAT4, SALL1, RBBP6, ARHGAP30, KRABD3, MXRA5, TECPR1, ASXL1, GRAMD1B, AXIN1, MICAL3, SYNJ1, CREB3L3, DACH1, LIAT1, INO80D, PACS2, KNDC1, RELA, SLC39A2, KIF14, SPOCD1, KIAA1549L, TP53RK, C17orf107, SCRIB, EMILIN3, OVOL2, HJURP, CRTC3, CYP2S1, SALL2, CREBZF, CAMTA2, SLCO6A1, C5orf15, FUBP3, FAT3, ROBO1, TP53BP1, OLFML2A, SETD1B, ADARB2, TSPOAP1, CEP68, SNCAIP, PNRC1, KIAA1671, SWSAP1, CEP170B, RNPS1, POPDC1, XIRP2, TDRD12, SBK3, SNTG2, CENPVL1, TBC1D9, PNLIPRP2, PROB1, TASOR2, SCNN1A, TTBK2, JCAD, PIGP, EVA1B, SRRM4, HMCN2, ARHGEF25, SPATA31H1, PKDREJ, HUNK, KANSL3, ADAMTSL1, KDM5A, KIF24, CDC42EP1, CACNA1G, CREB3L4, JAZF1, KMT2B, C16orf96, CD68, HYCC2, SRRM1, DNAJC17, TMEM25, CLIP2, DST, GNPTAB, ZNF503, PRR27, NFAT5, KMT2D, GTF3C4, MNT, SACK1D, C4B, EMILIN1, RGMB, BCAS3, REV3L, C1orf50, LIMD1, ZNF318, TFR2, N4BP1, KDM4D, ZNF277, SNX11, KCNH4, CEP192, SMARCA4, WDPCP

Column: 41598_2017_5960_MOESM3_ESM.xlsx-Supplementary_Table_3-Unnamed_139
Caption: kinase substrates from PhosphoSitePlus6, we generated high, medium and low stringency consensus motifs for **3**  Supplementary Table 3
Genes (115): EZHIP, WDFY4, ARMC2, RNPS1, TMEM132A, TICRR, RELA, SRRM2, HOXA11, ADAMTS14, SP4, BRD3, SLC29A2, ARFGAP3, ASXL1, PCNX3, UNK, SRRM1, GAK, MED13, WWC3, SPHK2, MAPKBP1, AFF3, BMP10, EPS15, ARPP21, APC, DDR1, PDLIM2, FAM186A, NAV2, TBC1D10B, ATOSB, TSHZ2, TNRC18, LSG1, SHROOM3, LDB3, PLCB3, MCTP1, GARNL3, MDP1, PAK6, HSF5, IFNGR1, TNFRSF1B, FAM53C, NUP62, ZFP36L2, CREB3L3, THAP2, APBA1, RSPH9, MSANTD1, ITGAV, REV3L, NINL, EDC4, PNN, CFAP97, PPP1R14C, CD6, BLTP3A, CREB3L4, SATB2, GOLGA7B, CTTNBP2NL, CASP8AP2, KSR2, KIF21A, CHPF, TTC28, MAST1, HYCC2, KIF1B, PITPNM3, KLHL1, ARID4B, CHD1, CEP295, FCRLA, MEPE, PROSER3, RLIM, TNNI3K, HIRA, TCOF1, AHDC1, CORO7, ARID1B, SPEN, WWC2, PIEZO2, RAPH1, SYN3, CNOT11, PRDM4, DCAF8, SYNJ1, SNTG2, MEI1, PPP1R15A, PLAGL2, ATXN7L1, FPGT-TNNI3K, SOX4, LRIG3, PABIR2, DLGAP5, MPRIP, SYN2, DNAAF8, NAB2, ARHGAP39

Column: 41598_2017_5960_MOESM3_ESM.xlsx-Supplementary_Table_3-Unnamed_140
Caption: kinase substrates from PhosphoSitePlus6, we generated high, medium and low stringency consensus motifs for **3**  Supplementary Table 3
Genes (65): ZNF703, BSN, DAB2, DMRT1, BDP1, LRRC37A2, BIN2, AKAP13, CUL4B, DCAF8, BRWD3, LRIT3, NR1H2, VDR, MXRA5, ATAD2, LRRC37A, VASN, USP31, SCN8A, SCN3A, NFKBIA, TRAF3IP2, LMX1B, YTHDC2, EMSY, SHANK3, WDR64, PAX8, RNF157, LRRC37B, CADPS2, SORCS3, PROM2, SEC24B, VSX1, LRRC37A3, SACK1D, SPATS2L, ERICH4, ERMARD, SPACA7, PEG3, XPNPEP1, RBMS2, LMTK1, OLFM4, ARNT, BMPR2, DSCAM, TRMT5, C4orf50, ANKRD34C, ATXN7L1, FNIP2, SYN2, CHAF1A, PNN, USP15, MADD, PLCH2, ARHGEF10L, LIAT1, RNPS1, GABRE

Column: 41598_2017_5960_MOESM3_ESM.xlsx-Supplementary_Table_3-Unnamed_141
Caption: kinase substrates from PhosphoSitePlus6, we generated high, medium and low stringency consensus motifs for **3**  Supplementary Table 3
Genes (146): NDC1, MACF1, TTN, WT1, ERC1, CBFA2T3, SALL3, OR6N2, MYL12B, CCR5, PRKAR1A, BCLAF1, RAI1, SPEG, PRKAR1B, NID2, ADSS1, RNF6, PPP1R14A, HEATR1, TJP1, NUDT21, GPR179, DOCK8, UBALD1, VILL, RIOX2, RASIP1, TMUB1, HDAC6, TMPRSS6, OR5M1, UBP1, MESP2, TCOF1, PHF14, COBL, MYL9, PIK3C3, FGFRL1, ADCY8, RSF1, LAMA5, EXOC7, LYPD3, C19orf47, OR1L8, GPR158, OR13C9, UGGT2, L1CAM, OBSCN, PITX3, MUC12, OR6N1, FAT1, PPP1R14B, HOXA3, DAB2, AKT3, GDF3, TLK1, THRAP3, TRIM6-TRIM34, MYOM2, MUTYH, RBMXL2, SACS, MUC5AC, CACNA1D, SLITRK5, HPS3, OR2V1, PLCL2, PPP1R12C, OPRPN, ATP2B2, PRG2, AKT1, OR2V2, YLPM1, PNPT1, NACA, CREB5, MYL12A, STON2, SPTY2D1, OR2AE1, RBPMS, MUC16, ZNF219, PELI1, TRIO, MICALL2, FANCI, DSG1, KIAA0319L, SOX18, SIAH2, PPP1R14C, TMEM121B, CDC14A, TUBGCP2, MXRA5, ITGB4, OR5M10, PPP1R12A, ARMH1, GSE1, PAPOLA, STARD9, HOOK3, CDK13, SUPT20H, SYNDIG1, EMILIN2, P4HA3, RHPN1, PRRC2C, SIPA1L3, GRIN2B, ARRDC1, RBM14, ITGAX, SIRAL1, NLGN3, NOTO, ZC3HAV1, EPB41L2, NEUROG3, AGFG2, TERT, EPOP, SH3BP1, MUC5B, NOL6, SH2D6, HIP1, BIRC7, ROBO3, OR5F1, ATG16L2, KMT2A, EXOC1, KLF16, PEX5L

Column: 41598_2017_5960_MOESM3_ESM.xlsx-Supplementary_Table_3-Unnamed_142
Caption: kinase substrates from PhosphoSitePlus6, we generated high, medium and low stringency consensus motifs for **3**  Supplementary Table 3
Genes (60): NEO1, KLRC1, SETD2, DMXL2, SYNCRIP, TACC2, SYNE2, GAB1, TMEM130, SPATA31G1, CBL, PHTF2, FLG2, IRS1, GAB2, SH3TC2, PES1, ERBB4, TAMALIN, ABCB8, CD19, IL16, SEZ6, NMRAL1, KRT2, ALPL, NUP93, IGF1R, SYNM, PDGFRB, CEMIP, FILIP1L, HNRNPR, RFXANK, CMBL, PCDH7, DOK1, ZNF654, SERPIND1, CD300LF, ZFP36L2, LGI1, OSBPL6, STRN, ZFPM2, PDE1A, GTF2I, NTRK1, GALNT15, LARP7, IRS2, WDR33, ADAMTS12, ROCK2, HSD17B8, PLCL2, INSR, SH3BP2, PCSK9, ASCL1

Column: 41598_2017_5960_MOESM3_ESM.xlsx-Supplementary_Table_3-Unnamed_143
Caption: kinase substrates from PhosphoSitePlus6, we generated high, medium and low stringency consensus motifs for **3**  Supplementary Table 3
Genes (116): EDC4, ZNF207, CACNG1, SOS1, IQCE, MARK2, DLAT, TAF4B, ADRB1, PSG4, EP400, DNAJC22, NYNRIN, EIF4G1, SLC6A16, NUSAP1, FATE1, KRT1, USHBP1, MUC12, CHST10, CSNK1E, CRYBB1, DSG1, COMMD4, CNTNAP3, NOVA2, SCFD1, PKP4, MTMR1, CAPN7, SLC6A13, GJD4, RHBDL3, PSG5, PSG7, LRRC37A2, CCDC137, DECR2, RCOR1, SPON2, IFI27, PSG6, HIF3A, EFCC1, CCND3, HECTD1, PSG8, PRRC2C, INTS12, PTCH2, HDAC2, DOCK6, DNAH2, MUC1, CRY2, UBN2, ADAMTS16, CNTNAP3B, CDH20, PELI1, SYNM, RSPH6A, ZSWIM8, SANBR, MAPK7, FCRL5, JPH3, IRF2BP2, PSG3, CHRM5, TBC1D16, S1PR2, STAT3, SEPSECS, GPR137B, PSG1, DISC1, MKRN1, GDPD5, SLC24A1, LRRC37A3, MACF1, NYAP2, RUNX3, MYORG, WIZ, RASGRP4, PTK7, TLR5, COP1, SIGLEC1, SYNPO2L, RNF111, FGF22, NPDC1, INSC, PTGR3, CADPS, TMEM135, NFATC3, SORBS1, GGN, POU4F1, DMRTA1, PEX39, TRIM28, RELCH, GCN1, CCDC177, SLTM, MCM10, PGR, TRO, LRRC37A, LIX1L

Column: 41598_2017_5960_MOESM3_ESM.xlsx-Supplementary_Table_3-Unnamed_145
Caption: kinase substrates from PhosphoSitePlus6, we generated high, medium and low stringency consensus motifs for **3**  Supplementary Table 3
Genes (191): POF1B, SCAMP4, TEC, ARHGEF12, KLHL41, ITK, TRIM16, BTK, STARD13, PTPRS, EPHA10, GFRAL, COPB2, ZSWIM8, VASH1, MTMR8, POC5, DSG3, SRGAP2C, NUP205, MUC17, GAA, COMMD2, UCK2, PTPRF, PLCB4, HIPK2, CXCL16, SCN8A, UNC13C, CDHR2, DLC1, SZRD1, PTPRM, HIVEP2, BLTP1, SCAI, PDE11A, BMX, DRC7, ABHD18, ZMPSTE24, TLR2, KNL1, CES4A, DENND1A, MID2, HMX3, NEK9, SENP6, TNPO2, EPPK1, HYDIN, ATP11B, MAP4K4, SSX2IP, PKHD1L1, RBM41, CIB1, MINK1, KCNS2, AMIGO2, CD48, PTPRD, ACSF2, IL19, USP45, PANX3, LCP2, PLEC, PITRM1, IRS4, ADAR, GOLGA7, PGLYRP2, CCDC82, ECM2, SSBP4, RNF123, ROGDI, EXOC6B, COL11A1, TENT2, DDX4, SLAMF6, SCN4A, HIVEP3, ZER1, SRGAP2, PRSS55, ODR4, WDFY3, NECTIN2, SLC12A9, PRKDC, FSIP2, DEFB116, RAI2, USP10, METAP2, APPL1, ERBIN, ABLIM1, SLC9A7, NRDE2, OTUD6A, ATR, ARMC2, LRCH3, ATAD2B, MCM3AP, DSG2, CNTN5, UNC80, RABEP1, HIVEP1, VCAN, CDKN2AIP, DDX60, PKP2, B4GALNT3, TOM1L1, CPSF2, BRD10, BANK1, TGFB3, DOP1A, DEF6, VPS13C, AP1M1, CASTOR2, DNAH8, MGAM, LGR4, SMC5, GALM, KCP, SPTAN1, VPS13B, ALG3, POU1F1, RNF208, HMCN1, SLX4IP, EPN2, COG7, SLIT1, SLC25A48, MED13, DNAH7, DNAJC3, TTLL7, CD300A, SRGAP2B, SCN9A, PSPN, LRRC7, NAGPA, SIGLEC10, CNDP1, C17orf78, SUPT20H, STIM2, FGFR2, FPGS, AMBRA1, GOLGA7B, C7, CDK5RAP2, MGAM2, TASOR2, ERBB4, LRRC70, FH, ATG2B, VPS13A, HAVCR2, PLCG1, NCAPH, FGFR1, BLOC1S5, SCN7A, H2AX, CEP104, PSD2, AMIGO1, ZMYM2, TRIM59, TTI1, LACTB, TBX21

Column: 41598_2017_5960_MOESM3_ESM.xlsx-Supplementary_Table_3-Unnamed_146
Caption: kinase substrates from PhosphoSitePlus6, we generated high, medium and low stringency consensus motifs for **3**  Supplementary Table 3
Genes (13): MAP3K15, CFAP74, MTMR1, PCNX1, SIPA1L1, STAT1, MAP3K5, RMDN2, PTPN11, ZC3H4, IL7R, SH2B1, CEP44

Column: 41598_2017_5960_MOESM3_ESM.xlsx-Supplementary_Table_3-Unnamed_147
Caption: kinase substrates from PhosphoSitePlus6, we generated high, medium and low stringency consensus motifs for **3**  Supplementary Table 3
Genes (8): STAT5B, KIAA2012, TWNK, STAT5A, RBM6, BRS3, SPEN, CDK5RAP2

Column: 41598_2017_5960_MOESM3_ESM.xlsx-Supplementary_Table_3-Unnamed_148
Caption: kinase substrates from PhosphoSitePlus6, we generated high, medium and low stringency consensus motifs for **3**  Supplementary Table 3
Genes (5): CSHL1, GPATCH8, VWA1, QRSL1, JAK3

Column: 41598_2017_5960_MOESM3_ESM.xlsx-Supplementary_Table_3-Unnamed_149
Caption: kinase substrates from PhosphoSitePlus6, we generated high, medium and low stringency consensus motifs for **3**  Supplementary Table 3
Genes (754): RERE, GRID2IP, TADA2B, SRPK3, TLE6, SOX12, NUP133, SYN2, KSR1, NTSR1, PLEKHA6, HHEX, TLK1, VGLL2, TRIM33, CDC42BPA, PRSS41, ATP11A, IL17C, CCDC102A, OTX1, ZNF652, MAST3, NSMF, NKX2-5, HIF3A, KIAA1549L, TAMALIN, LYVE1, DENND2B, SLC12A5, DUS3L, SCAF1, KCNQ1, KAT2A, CRTC3, RANBP3, MAPK8IP3, GLCCI1, SETD2, CCDC141, SATB2, GBF1, ACR, SOX8, RASA4B, ASIC3, MAP7D1, CIPC, IRF7, SPN, JMY, ADAMTS19, MNT, SYCP1, TASOR2, PHLPP1, EXD3, TMUB2, DYNC1LI1, SRRM4, SYNRG, FGF5, KIR2DL5B, RAB36, POM121, EP400, RING1, PROB1, PWWP2A, EN1, SP8, SPATA31G1, NCOA5, ARFGEF3, POU2F1, RIPK3, BCL2L12, WEE1, KIAA0232, BCL3, E2F1, SHANK3, RGL3, NYAP1, ABCA7, MYO9B, TNRC6B, MEN1, RNF149, MCOLN1, NBEAL2, SHANK1, CDCA4, ANKRD13D, GMIP, HECTD4, NCOR2, KCNB2, DHRS12, PACSIN3, HUWE1, PNPLA2, FBXW9, IRAG1, EMILIN1, PKDCC, MAP3K6, ZDHHC18, MAST4, GPR62, WNK1, KIAA0825, PDZRN3, GALNT17, VCAM1, AMOT, DBP, SOX3, BSN, SLC27A3, CORO7, PRR30, PPP1R18, EMSY, ARAP3, KDM6B, SRCAP, CCDC88C, CRH, SHC4, ZNF629, TOX4, DOCK1, ZFYVE26, HDX, NEUROG2, LAMP1, GLIS2, DTX1, SUPT20H, NELFA, PRRC2C, INTS12, CLCA4, DCLK2, ACAN, INO80, AKAP12, PRTG, PDHX, TEAD2, CD68, ARHGEF17, CLMN, AGRN, EIF4G1, PRKD2, ELF2, FOXA3, SLC6A17, ZC3H18, CEBPD, WNT10A, LCAT, TBX15, TSSC4, TNFRSF25, CD5, CDC27, SREBF1, APBB1IP, TIGD5, TAF6, SCRIB, MOSPD3, ADGRG4, RPRD2, ARHGAP35, SPECC1L, SMTN, FOXD4L6, C6orf132, PODXL, NR1D1, IRS2, TREML2, PPP1R13B, NUP153, ASCL4, DOK2, DCAF5, TMEM8B, ZNF526, AJM1, NPHP4, ESPNL, ETV1, SHISA5, FAM222B, MAST2, MRPS31, ZBTB45, MGMT, SIX3, KIR2DL5A, KCTD15, SIX4, SPTBN4, MLLT6, VARS2, ATOH8, TSC22D4, RUSC2, MUC3B, COL27A1, MED13L, ESS2, MUC17, KDM4D, ZNF524, MED22, ARHGAP27, FBXL6, GAS2L3, ZBTB4, TACC3, SNTB2, PRR19, ZNF446, KIAA1755, SRRM3, ING1, PKN3, DOCK8, RNPS1, MEX3C, GMEB2, LIX1L, SRF, DUSP8, PDXP, MTM1, TRIOBP, CASKIN2, FOXA2, INPP5J, ZNF653, ZFP36L2, TBC1D9B, TJP1, AHCTF1, EGR4, PPP2R3B, SUGP1, SSTR1, XIRP2, SEMA6A, FAM8A1, BAZ2B, PTPN23, NCCRP1, NOL4L, TSC1, SLAIN1, ZNF831, POU6F1, FOXD2, PPRC1, MCTP1, COL6A3, TEF, SYMPK, FAM149B1, RTN2, GPATCH8, ZBTB7B, DUSP5, CHIC1, TBC1D4, SH3KBP1, MAP3K10, ATXN7L2, RIPOR1, SASH1, RALGPS2, KANK2, KMT2D, ATXN7, TNKS, CDT1, RALGDS, ZIC5, TMEM201, KMT2E, MLXIPL, GUCY1A2, PIM2, ARHGAP33, THBD, MYCN, CDC42EP1, TRPC1, ARHGAP10, SFMBT2, FOXB2, CAMTA2, DAB1, TACC2, SYTL2, PICALM, ANO8, UTF1, NHSL2, PCDHA13, PCBP4, UBR4, CBARP, HCN4, KLF16, MBD2, INHBB, SHF, SH3BP1, PLPP6, OLFML2A, THPO, NUP58, TPRX1, BACH2, WWP2, VWCE, PHLDB2, MUC16, FSAF1, KCNH3, SFPQ, IRAK1, RLIM, TMEM74, CENPA, RAMP2, MLXIP, GPR50, INCENP, ZNF335, PRR14, MPRIP, C2CD4A, BAHCC1, ARHGAP25, CCDC170, USP1, ENTREP2, SKI, TONSL, MLLT10, TPRN, YEATS2, C1orf35, ZFHX3, PFAS, TCF23, DRD4, SMARCC1, HSPG2, FHOD1, RAPH1, TSPYL2, CMYA5, TUB, CNOT12, FOXE3, MAP1A, MAP4, DUSP7, ATP11B, MUC4, C20orf144, KRABD3, SHTN1, MIDN, IGSF9B, PHF21B, TRRAP, ZNF541, ARMH3, SEC14L1, DONSON, GGN, ATOSB, SYVN1, ATG4D, MAFA, SIX2, AGGF1, KMT2B, SOX1, PIK3R2, MADCAM1, RIF1, XPO6, PCDH8, CENPV, NAV3, CD320, ARHGEF15, HS3ST4, EPHB3, TMEM247, PDE3B, FOXE1, AMHR2, GYS1, ACD, PPP1R37, TNRC18, UBE2O, RGL2, FMNL1, SERTAD4, TMEM245, AKIRIN2, RREB1, CDH22, SOCS1, TMEM132A, MYBBP1A, PAN3, FAM181A, PRDM1, MBD1, FAM193A, EDEM1, RASA4, HIVEP3, HOXB3, ZC3H3, NXF1, CPAMD8, MARCKSL1, HMX2, CIC, MUC6, CEBPA, FOXK2, CHTF18, ZNF358, PNPLA1, PRRG2, PPP2R3A, DOCK7, MYO16, VWC2, ZFHX4, AMMECR1, DLAT, TSPOAP1, MAMSTR, YBX2, FASTKD4, GARNL3, MAP1B, COL4A3, BPTF, DYRK1B, TMEM131, POLM, POLR2A, GLIS1, TENT4A, OXR1, SZT2, PHYKPL, NOTCH4, PRR36, ZC3H4, ZFPM1, IER5L, WNK4, DOK3, EVI5, RSPH4A, TGFBR3L, SERPINA10, KCNH2, EGR1, PRDM6, RBM15B, C2CD4B, ASAP3, SYNJ1, ERFE, CARD19, KIAA1217, LTBP4, P3H3, MTCL1, WWC3, PRRC2A, UBQLN4, IGSF9, MAGEC1, PITPNM2, ERN1, FAM53A, FPGT-TNNI3K, ATP2B1, PXK, WIZ, AGBL5, TGM1, FAM110D, LMNTD2, SYDE1, RSBN1L, CHRNA2, ANKS1B, RHOBTB2, HOXC4, SLC11A1, TRABD2B, DGKZ, REM2, YLPM1, TNNI3K, RCOR3, BICC1, LHX8, SNX30, MYPOP, NACA, ZDHHC9, STON1, SEC16A, LPIN3, FYCO1, SULT4A1, NECTIN2, TRIM28, KIF21A, PRR12, NPAS4, CCSER1, PCDH20, SPEG, SYNPO2L, SEM1, SI, RRBP1, MUC5AC, ARHGAP45, NPIPB9, CABLES1, RAI1, KLHL1, TICAM1, DSCAM, USP43, PTPRA, KIAA1549, OGFR, POGZ, HOXB2, ZFHX2, NR4A2, CNGB1, REXO1, LURAP1L, STK32C, ARID4B, OTOP1, SOX6, CENPF, ECSCR, ZFP36, TEX264, TRAPPC12, GP1BA, TMPRSS13, PPP2R5B, ICE1, PHF14, GAS2, TRIM16, ATXN2, TARBP2, DOT1L, MICAL3, RIMBP3C, GARRE1, CPEB3, SLC6A8, SEZ6L2, FGD6, EML3, RPA1, ZXDC, KIAA0319, ASTN2, ADARB2, FBXO41, CYP27B1, LRRK1, PRDM16, FOXI3, TNK2, GPHN, RFLNB, MIIP, ADRM1, KCNA3, POU4F2, NFKBIZ, ARHGAP31, NT5C1B-RDH14, ANKS6, MAP3K1, BRD2, ZMYND15, ZNF579, SIGLEC12, AMPH, MUC5B, UBR5, BRPF3, CIROZ, GRAMD2B, PRCC, WIPF3, LMTK1, CUX2, STAC2, FARP2, PLEKHN1, NPIPB7, GGA3, LRRC14, GPR143, SNAI1, TCF7L1, HOXA11, DOCK6, NPDC1, KDM3B, AMBRA1, MAVS, B3GALT4, KIFC2, MED14, SAMD1, ADRA2C, NPIPB8, HAP1, PRX, PALLD, SHKBP1, MICALL2, MAPK7, C7orf57, SSC5D, GAK, CHAMP1, ARHGAP4, BCLAF1, HCN2, BICRA, CHAC1, NT5C1B, BCL2L11, FBXO10, FOXD4L3, BARD1, VWA5B2, PIANP, EPN1, UBE4B, RIMBP3B, DAXX, PRDM2, C6orf136, KSR2, UNK, MYO18B, NKX6-1, SACS, MPDZ, ZMYM3, TGFB1I1, EFS, JPH4, NCBP3, POM121C, EIF4G3, ZNF574, NYAP2, BRSK1, F13B, STXBP5L, DENND2A, SYN3, BIN2, EPAS1, BICD2, CACNA1H, MUC2, CAMSAP3, MAP3K2, GJA3, KLF4, PROSER1, UBL7, PPP1R12B, HTT, MAP3K11, NAGPA, SBK3, ELK4, COL18A1, FOXF2, SEC16B, DLGAP3, SETD1B, MEGF8, CELSR1, SYN1, MICALL1, RIMBP3, TP53, PKNOX2, KMT2A, COP1, SPATA31E1, SNCAIP, AEBP1, TNS1, PCGF2, NPIPB6, LRIT3, ENAH, TRNP1, SEMA6D, FGF22, USP31, CX3CL1, NUP214, RFX7, ADGRB2, RENBP, PEX12, SOX4, FZR1, CBLL1, PRPH

Column: 41598_2017_5960_MOESM3_ESM.xlsx-Supplementary_Table_3-Unnamed_150
Caption: kinase substrates from PhosphoSitePlus6, we generated high, medium and low stringency consensus motifs for **3**  Supplementary Table 3
Genes (503): COP1, PKN2, TRIM33, NEFH, MYO15A, BRD2, TSHZ3, RARG, LBR, TRIB2, MGMT, MEGF9, ADGRV1, BCL2L11, ZBED6, FCRL6, THAP4, TRPC1, CCDC74B, CTTNBP2NL, CCDC74A, KCNH4, IER5L, PIK3R2, SPNS1, EDEM1, C2CD4B, SIX2, CDC27, KIF21A, PAN3, IRS2, MOSPD3, TOMM40, PSRC1, ZNF831, PPP2R5B, RIMBP3B, PRDM2, EP400, SLC12A5, PROB1, IRAG1, MLNR, SH2B1, LTBP2, KIAA1549L, FAM149B1, LEMD2, RASA4, PKN3, FOXK2, SNCAIP, C6orf132, RADIL, NPIPB9, E2F8, MUC6, HOXB3, SIGLEC12, KIF26B, CNKSR1, ADAMTS4, PLA2G3, ATOH8, SEMA6D, MNT, FMNL1, CACNA1H, CCAR2, VPS37D, LURAP1L, DOP1B, CENPV, LMTK3, SRSF7, GPSM3, ASIC3, SYDE1, SLX4, EGR4, CEP164, PTPN23, ZNF526, ZKSCAN2, ARFGEF3, KMT2D, TPRX1, TBC1D9B, STAC2, FAM90A9, BABAM1, SNAP91, TSC2, MEGF8, PRKCSH, NUTM2D, TUBGCP6, MMRN2, FOXE1, MRTFA, DOCK1, TNS1, DLGAP3, UTF1, NFATC2IP, SYNRG, PPP1R18, HS3ST3B1, CDC42BPA, PML, DOT1L, MRPS31, BEGAIN, BCL3, FBXL6, ELK4, ALPK3, ADAMTS19, PIM2, PAXBP1, GRID2IP, BACH2, ARHGEF40, INCENP, SYMPK, ATG4D, CREB3L2, CD68, SPATA31G1, ING1, NCOR2, BIRC6, BEND3, NYAP1, CUX2, NR4A2, UNCX, RPRD2, SALL3, NHS, SOX18, MYC, METTL24, ICA1, IQSEC3, IRAK1, TMCO4, BANK1, BSN, CLMN, SP8, TSSC4, MAST3, TNRC18, AKIRIN2, TNK2, VAX2, NYAP2, RASA4B, KANSL3, CRY2, RWDD2B, KIAA1755, ZFP36, SFPQ, RNF223, MEX3C, PLPP6, PCDH8, WWC3, STON1, UBAP1L, PALLD, SORCS3, MED13L, RCOR3, LDB3, CSMD3, FNBP4, ITCH, BCOR, CUBN, ZMYND15, LPIN3, HDX, WIZ, RIMBP3, KCNC2, SCAF1, DRD4, USP31, RRBP1, DUSP8, BLNK, SYN1, DENND3, ZDHHC18, FAM117A, ATXN7L2, NKX2-5, ZZEF1, CIPC, POLR2A, MAPK8IP3, BATF, MAP3K11, SIPA1, RANBP3, FOXA2, ZIC5, RSBN1L, UBE4B, PRR12, SRRM2, PHACTR2, SCRIB, CASKIN1, PCDH18, DAXX, RGL2, PDLIM7, CENPF, RBM15B, INO80, MDC1, RIMBP3C, PTPN5, FAM90A1, C1orf53, KIAA1549, HCN2, PODXL, PRR36, AEBP1, MICAL3, LHX8, ZFHX4, NUP210, TMEM245, GLIS2, USP43, WIPF1, ANKRD17, ZNF687, AMHR2, TEAD2, ZNF541, AHSG, CIROZ, ZNF512B, KANK2, MTCL1, ACAN, NPDC1, FPGT-TNNI3K, FOXL1, MAFB, HMX2, GPR62, GAS2, SHANK1, BPTF, SORBS1, MCM4, SOX4, NACA, VWA5B2, ZNF385A, KRABD3, MYCBP2, SMTNL2, SHANK3, EIF4G3, ISL2, PTPN12, NPIPB6, EIF4G1, RLIM, PPFIA4, NPIPB7, SHISA5, PROSER3, VGLL2, FGF22, TRAPPC8, CDC42BPG, FAM110D, RITA1, DUSP7, TTBK2, CUL9, ATXN7, FAM90A10, FAM90A23, KCNH2, ETV1, PLEKHA4, CABP1, GAS2L2, STXBP5L, PDLIM2, ZBTB4, ZNF48, NTSR1, PRRC2A, RREB1, YBX2, PRKD2, PPP1R37, TNKS, SH3KBP1, SEC14L1, HIVEP3, PLEKHG5, RING1, UBL7, ZNF335, ZFHX2, ZC3H4, CASKIN2, HSPG2, TAMALIN, DENND2A, HCN4, PLEKHG3, BCAN, IL17C, ASPH, SMARCA1, SOX8, GPR162, ANO8, CITED1, ITPKB, NUTM2E, TRIM28, MICALL1, FMN1, BCLAF1, NUTM2B, MUC16, CDT1, KMT2B, PRSS41, EGLN2, JMY, CAMTA2, GJA3, PPRC1, TOM1, PHF21B, SZT2, FAM110A, SHF, NPIPB8, KIR2DL5A, AHCTF1, YEATS2, STARD8, TMEM119, ARHGEF35, RAB11FIP1, IRF7, KCNH3, SMTN, DSCAM, AGBL5, POLD3, MTRF1L, PHACTR3, SSTR1, DLX6, PSD4, WDR33, KIF26A, C10orf71, CCDC86, TPRN, ZFYVE26, KLF16, SETD1B, RNPS1, NR4A3, PCED1B, P3H3, EML3, SLCO4A1, ARHGEF5, CDCA4, PRRG2, C10orf90, BAHCC1, COL4A3, NPIPB15, KCNC4, NFATC4, PXK, AMPH, MAPKBP1, SMARCC1, MPRIP, TAF6, PDE12, ZNF524, POU2F1, NSMF, EPB41L1, MUC17, SYNPO2L, PFAS, ARID4B, TP53BP1, DENND1C, GLCCI1, RHBDD3, MAFA, MLLT6, CENPA, VSIR, CDHR5, LYSMD2, ARHGEF17, CARD19, SHTN1, TRIOBP, SPATA31E1, KCTD8, REC8, PRPH, UNC45A, RNF214, CCDC187, NCOA5, MCOLN1, KIR2DL5B, EN1, TMEM278, MAP3K10, NUTM2A, CHRNA2, TESK1, COL27A1, FAM90A7, UNK, KRTAP4-16, SRRM1, SLC2A4RG, GGN, RIMS1, CTR9, SLC4A3, PRR14, WNK3, SRCAP, EPN1, WDR26, TANC2, FAM90A14, SNTB2, PHF11, IGSF9, PRKCG, NALF1, XIRP2, PRR32, PLEKHG2, STK32C, RASGRP3, SMARCC2, MAPK7, LAMP1, FSAF1, ARHGAP44, SATB2, ATXN2, RARB, NKX1-2, MED23, KLHL1, EVL, TNIP1, RSPH4A, ARHGAP25, SUGP1, WNK4, KDM6B, SLFN5, GGA3, ESPNL, HECTD4, FAM90A8, BCL11A, NAGPA, TNNI3K, CNTROB, ZC3H18, SHKBP1, NOTCH4, TRIP12, ACR, TMEM131, URGCP

Column: 41598_2017_5960_MOESM3_ESM.xlsx-Supplementary_Table_3-Unnamed_152
Caption: kinase substrates from PhosphoSitePlus6, we generated high, medium and low stringency consensus motifs for **3**  Supplementary Table 3
Genes (686): LHX8, CUX2, MED13L, FOXI3, PIK3R5, MUC17, KMT2B, PRRC2A, ADAMTS19, CDK12, NKX2-5, SPAG9, GARRE1, MNT, C4B, KRTAP10-6, ZNF367, RARB, LMTK3, GPR143, IMPG2, ATG9B, PCNX4, TNRC6B, DNAH6, MTM1, PUS1, SEC14L1, CNOT12, INSM1, ING1, LRRC14, DENND2A, MICALL1, RPS6KB2, KRTAP10-9, CD320, MLLT6, BACH2, FOXD4L6, SYVN1, MAP7D1, FBXL6, ARHGEF35, GRID2IP, KSR2, CACNA1C, KCNB2, RALGAPB, CHRNA2, C2CD4D, KIF1C, ANK3, AUP1, PLXNB1, ZNF385C, CRACD, APP, SPTBN2, GMEB2, RAD51D, PERM1, IRX2, WNK4, NBEAL1, AGBL5, POU6F1, PRKCG, OTOG, GPR151, PHLPP1, HEATR3, C2CD5, C6orf132, BEND3, LMOD2, PHRF1, CD68, LRP2, KMT2A, ZNF408, UBE2O, GJA3, NPIPB6, DENND2B, SLC39A2, YLPM1, MTBP, TTBK1, TACC2, ENAM, PRR14, CXADR, CARMIL2, TNRC6C, MAPK7, RBM15B, FOS, KCNK10, MINK1, SLC4A1AP, NAV3, STIP1, GGN, HHEX, AEBP1, POU2F1, PTPN5, TMEM158, LAMP1, SPATA31A1, DTX3L, SCEL, TSC1, KIAA0319, NCOA6, GLB1, SOX12, GYS1, PCNX3, INHBB, PWWP2A, IGSF9B, ZFHX2, ADAMTSL4, FZR1, JPT1, MCM6, XYLB, MYPOP, NSD1, SULT4A1, HPDL, BCL11A, TGFB1I1, CCDC142, AKAP10, CACNB1, CENPB, FBXO42, PYHIN1, NFKBIZ, FSCB, SIX4, MAPK8IP2, POM121, GGA3, RENBP, TSSC4, CD79B, ARID5A, TMEM132A, ARHGEF5, ZBTB45, PLEKHA6, GPS1, ZC3H4, PLEC, LRRK1, AKAP13, DCTN1, PRR30, KNDC1, NCOR2, SOBP, PLEKHN1, KLHL17, POLD3, JRK, DLGAP3, PRR23D2, SLC27A3, DISP2, SEMA6A, KIAA0586, SMARCA1, TNXB, BUB1B-PAK6, VWA5B2, ADD2, RIPOR3, PHF21B, ZNF574, TMEM201, VWC2, PEX12, SMPD1, TTC31, CCL27, DBN1, TMEM161A, KRTAP10-12, BCL7A, NYAP2, SP2, ACVR2A, JMY, ZKSCAN7, DCAF15, KIFC3, SALL3, RIMBP3B, SPATA31C2, KSR1, RREB1, SPATA31C1, PALLD, SASH3, E2F1, FOXH1, SFPQ, PHACTR2, FRMD5, SLC67A1, MNMIP1, ARHGAP29, NPIPB9, TSPYL2, SUPV3L1, SIGLEC12, NEURL1B, CRMP1, CRH, KIAA1671, CCNF, PLEKHA3, SRF, CCAR2, DCP1A, PDLIM7, MBD2, INO80, CENPV, ERCC6, LAYN, TRAPPC12, EFS, SRCAP, PSMB10, TIGD5, MRPS35, RFX4, MYC, TNK2, SHANK3, PRKX, C8orf58, MYO9A, ZNF692, TICAM1, BAHD1, PLCL2, NOL8, CFAP46, TTN, PCARE, MCOLN1, ZNF579, PRR12, KIF5C, TMEM131, NEURL1, OBSL1, SUGP1, NHSL3, HIP1, ATXN2, IQGAP1, PLK4, SRGAP3, BSN, SPATA31D1, BAHCC1, FCGBP, GPR153, CCP110, TCTN3, NUP214, EPS8, SPATA31A5, KCNH3, PLXNA3, ABL1, BCL2L11, TLE5, KCNQ1, GMEB1, C4A, KIF21A, DPYSL3, CASKIN2, DLAT, BCAN, TRPC1, ICE1, ZMYND15, TGIF1, MED14, ZNF335, PAN3, PRR23D1, GPR157, NEURL4, SYT5, ARHGAP31, ELL, RIPOR1, UNC79, TPRN, ANK2, NKX3-1, ZNF831, MUC12, PRDM2, MCIDAS, EMILIN2, ZNF48, NPIPB8, SNAP91, MUC3A, CHAMP1, PROSER1, NFATC4, MAGEE1, SYTL2, BLTP1, ZNF653, SF3B1, RNF214, CDC42EP1, TARBP2, PSD4, CIROZ, SACS, FBXW9, ZFP36, CEBPA, NSMF, EIF3F, KCNH4, KCNH2, CAVIN3, DMRTA1, MAPK8IP3, HCN2, PLXND1, CRY2, SELENOV, FOXO3, WNK2, DPY19L4, DPYSL2, SVIP, NAV1, AP2A1, CIART, MZF1, L3MBTL2, DSCAM, PPP1R9B, TCF7L1, ZFPM1, ANGPTL1, TRABD2B, USP31, ENTPD4, SMTN, GRM1, PIP4P1, SYN1, AGGF1, SYNE1, ACD, MPRIP, PHLDB1, SATB1, CEBPE, BABAM1, ZC3H12B, MACF1, NPNT, SMO, CCSER1, SSRP1, OLFML2B, TNS1, NEFH, NUP133, RIMBP3C, TP53, ZNF469, RFLNB, PIP4P2, SIX2, COL11A1, DUSP8, BIN2, LMNTD2, HNF1A, THBD, FHIP1B, DZIP1L, FOXE3, NDN, PRDM14, DGKQ, CST3, RIF1, SPATA31A7, ZIC5, MYO15B, ORC1, MYCL, CLASP2, SGIP1, ARHGAP35, IER5L, VASN, KRTAP4-16, NCKAP5L, WIPF3, CX3CL1, NIBAN2, AHCTF1, BTBD17, MUC4, XPO6, GPR179, SUCO, RIMBP3, RPS6KB1, HNF1B, WAS, MICAL3, RECQL4, TNRC18, JARID2, PDE4C, SVEP1, KREMEN1, NAGPA, IFFO1, CISH, SCRIB, TSHZ3, TMC3, TEX14, PAK4, UNC13A, ZBTB4, PRSS38, BICRA, SLC23A3, PHACTR3, MYO7A, COL12A1, MAP3K10, OTOP1, EIF4G3, CASKIN1, KRTAP10-1, AMPH, TGFBR3L, EPN1, SLC7A10, BAZ2A, TASOR2, ERF, SREBF1, WASL, TMPRSS15, SEM1, ZBTB2, MYO15A, PNPLA2, SAMD1, UBL7, CDX2, SPATA21, SH3KBP1, PDZD2, SEC31B, SEMA6D, FAM193A, E2F4, TRIM16, GUCY1A2, FAM181A, MYO16, VRTN, PTF1A, NEIL1, ZFHX3, HCN4, SHANK1, PPP1R26, ZMYM3, KIAA2013, NAV2, SOX5, ARG2, VWCE, NECAP1, SLAIN1, SUPT20H, FTHL17, PHC1, GRAMD2B, KRTAP10-7, MAP1A, ACR, GNL3, ZHX1, PIK3R2, PRG4, IGSF1, CHD8, SH3RF1, CLCN1, ATXN7L2, VPS13A, EHBP1L1, C11orf24, SPATA31A6, PHLPP2, KMT2D, PLEKHH1, PCED1B, CCDC177, DYNC1LI1, KCNC2, SRRM3, CENPF, NACA, DOCK6, CAMTA2, CDT1, AMZ1, USPL1, SPOCD1, PACSIN3, PCDHA13, EHMT1, NCOA3, TRIM46, RC3H1, CACNA1G, KDM4B, SMPDL3A, PKN3, ADARB2, SALL2, EXD3, FOXB2, TEX2, PPP1R18, BPTF, SH2D3C, MKX, UNK, FOXD4L3, MAP3K6, PRR36, AKIRIN2, DGKZ, UNCX, CDKN1C, POGZ, DENND3, DBP, KRTAP10-4, AGRN, INCENP, BCL11B, TBC1D4, EPHB3, SCAP, NPIPB7, REXO1, DOCK7, PRRC2C, B3GALT4, FOXA2, VSIR, KBTBD11, MSH4, KLF13, EVI5, ZAN, HES2, MACO1, WWP2, SYT7, CBLL2, ITGB7, MUC16, TNKS, ARHGAP33, TMEM145, CDCA8, PPP1R12B, ARRDC3, RRBP1, TANC2, PICALM, FAM110D, FDCSP, HS3ST4, TAMALIN, HCN3, GLIS1, PZP, SOS2, PTPN12, SETD2, KLF16, PRRG4, KMT2E, SGSM1, ZNF524, WAC, TLE2, RTN2, ATXN7L1, TBC1D10B, ENO4, NCOR1, DCHS1, TMEM200C, RALGDS, E2F8, FYCO1, ANO8, PRSS55, FCRL6, TSC22D1, XKR4, PARD6G, NR3C2, INTS7, PFAS, DNAH2, PPP2R5B, INPP5J, YEATS2, TERT, SMARCAL1, TBX3, BLNK, NPIPB15, ARHGEF15, RPA1, CMYA5, CEP170B, SOX30, GPR162, MAMSTR, NCAPH, MYCN, PPP1R37, AHSG, MRTFA, MDC1, SKIC2, SEZ6L2, MUC19, SYNPO2L, PKNOX2, PTPN23, RPAP1, MED22, IGSF9, CPEB3, BPIFB1, SERTAD4, TOP1, KERA, KIAA1549, KIF5B, TRRAP, LTBP4, ASTN2, CKMT1A, SHC1, STK32C, NHLRC2

Column: 41598_2017_5960_MOESM3_ESM.xlsx-Supplementary_Table_3-Unnamed_155
Caption: kinase substrates from PhosphoSitePlus6, we generated high, medium and low stringency consensus motifs for **3**  Supplementary Table 3
Genes (48): APOC4, INO80B, EPB41L1, MBP, RARA, MAST3, ASAP1, TTBK1, LIMD1, PNKD, SRRM5, RTL8C, CTTNBP2NL, SETD1B, SKA3, SHANK3, EIF4G1, CDKN1B, USP35, CEACAM21, ITPRID2, SOX13, CARHSP1, PIMREG, SF1, PATL2, PPRC1, FAM171A2, SPIRE2, NAA25, DNAH6, LTK, SMG5, UBR5, TGM1, PPP1R15B, MN1, NMD3, SLC15A2, INAVA, DBX1, PLEKHA6, STMN1, ACAN, SLC12A5, KMT2D, SYNPO2L, CCDC167

Column: 41598_2017_5960_MOESM3_ESM.xlsx-Supplementary_Table_3-Unnamed_156
Caption: kinase substrates from PhosphoSitePlus6, we generated high, medium and low stringency consensus motifs for **3**  Supplementary Table 3
Genes (37): ZHX1-C8orf76, SHANK1, PDXDC1, C1RL, TEC, ADAMTS12, TSG101, SCAF1, LAT2, CKAP5, KIT, SPTB, CD151, FIG4, ARHGEF10L, C8orf76, RTN1, SMARCAL1, SLF1, SPTAN1, OSMR, COPS5, CEACAM19, CEP164, L1CAM, HEATR1, BCLAF3, TNPO1, FAT1, CCDC180, POLK, CTSC, PSMD2, OR52B6, CIAO2A, OGT, PECAM1
